Paper: PMC8795896
Source: Rummagene, which extracts columns of genes from supplementary tables. Genes are given as human symbols even where the study used another organism, and not in the table's order.

Column: Table_7.XLSX-Sheet1-Unnamed_3; Table_5.XLSX-Sheet1-Unnamed_3; Table_3.XLSX-Sheet1-Unnamed_4
Caption: 6. It led to 560 underrepresented phosphopeptides from 171 proteins (highlighted in red in **Supplementary Table 7**)  Click here for additional data file
Genes (1537): AAAS, AAK1, ABCF1, ABI1, ABI2, ABLIM1, ABRAXAS1, ACACA, ACIN1, ACLY, ACSL3, ACSS2, ACTB, ACTL6A, ADAM9, ADAR, ADCY6, ADCY9, ADD1, ADD2, ADD3, ADGRL2, AEBP2, AFDN, AFF4, AFTPH, AHCTF1, AHNAK, AHSG, AIMP2, AKAP1, AKAP11, AKAP12, AKAP13, AKAP17A, AKAP8L, AKT1S1, AKT2, AKTIP, ALG3, ALKBH5, ALS2, AMOT, AMPD2, ANAPC1, ANAPC4, ANK3, ANKHD1, ANKIB1, ANKLE2, ANKRD17, ANKRD54, ANKS1A, ANKZF1, ANLN, ANP32B, ANXA2, AP3D1, APBA2, APC, API5, APIP, APTX, ARFGEF2, ARGLU1, ARHGAP12, ARHGAP21, ARHGAP29, ARHGAP32, ARHGAP5, ARHGEF11, ARHGEF12, ARHGEF17, ARHGEF18, ARHGEF2, ARHGEF40, ARHGEF5, ARHGEF6, ARHGEF7, ARID1A, ARID1B, ARID4A, ARID4B, ARK2N, ARL6IP6, ARMCX3, ARNT, ARPC5L, ARVCF, ASB15, ATAD2, ATAD5, ATF2, ATF3, ATF7IP, ATG4B, ATN1, ATP11C, ATP13A1, ATP13A3, ATP1A1, ATP2B1, ATP6V0A2, ATP7A, ATRX, ATXN1, ATXN2, ATXN2L, BABAM1, BACC1, BACH2, BAD, BAG3, BAG6, BAIAP2, BAIAP2L1, BAIAP2L2, BARD1, BASP1, BAZ1A, BAZ1B, BAZ2A, BCKDHA, BCKDK, BCL10, BCL11A, BCL2L12, BCLAF1, BCLAF3, BCOR, BET1L, BICD2, BOD1L1, BOP1, BPTF, BRAP, BRCA1, BRD1, BRD2, BRD3, BRD4, BRD7, BRD8, BRD9, BRIP1, BRPF1, BRPF3, BTBD10, BTN2A1, BUB1, BUB1B, BUD13, BYSL, C1QBP, C1orf226, C1orf35, C2CD2, C2CD2L, C2CD3, C2CD5, C9orf78, CAAP1, CABLES1, CACTIN, CAD, CALD1, CAMSAP1, CAMSAP3, CANX, CAP1, CAP2, CARHSP1, CASC3, CASP8AP2, CAST, CAV1, CBX1, CBX3, CBX4, CBX8, CCAR2, CCDC12, CCDC14, CCDC167, CCDC6, CCDC86, CCDC88A, CCDC9, CCM2, CCNH, CCNK, CCNL1, CCNL2, CCNT2, CCNY, CCNYL1, CCP110, CCSAP, CCZ1B, CD276, CD2AP, CD2BP2, CD44, CDC16, CDC23, CDC25C, CDC26, CDC40, CDC42EP4, CDCA2, CDCA3, CDCA5, CDCA8, CDK1, CDK10, CDK11B, CDK12, CDK13, CDK16, CDK2, CDK5RAP2, CDK7, CDR2, CDS2, CDYL, CENPB, CENPF, CENPI, CENPV, CEP128, CEP131, CEP135, CEP152, CEP170, CEP170B, CEP350, CEP43, CEP55, CEP68, CEP76, CEP89, CFL1, CGN, CHAF1A, CHAF1B, CHAMP1, CHCHD3, CHD1, CHD2, CHD3, CHD4, CHD8, CHMP2B, CHRNA6, CHTF18, CHTOP, CIAPIN1, CIC, CIRBP, CIRSR, CIT, CIZ1, CKAP4, CLASP1, CLASRP, CLCC1, CLINT1, CLK2, CLK3, CLN3, CLNS1A, CLSPN, CLTC, CMTM4, CMTR1, CNNM3, CNOT12, CNOT2, COASY, COBL, COIL, COPA, COPB2, CORO1A, CPD, CPSF6, CPSF7, CREB1, CRKL, CROCC, CSNK1E, CSNK2B, CSRP1, CSTF3, CTNNA1, CTNNAL1, CTNNB1, CTNND1, CTPS1, CTPS2, CTR9, CTTN, CUL4B, CUL9, CUTC, CUX1, CWC22, CWF19L2, CXADR, CXCR4, CYB5B, CYBRD1, DBN1, DCAF1, DCDC2, DCLK1, DCP1A, DCP1B, DDB2, DDX17, DDX20, DDX21, DDX23, DDX24, DDX41, DDX42, DDX46, DDX5, DDX50, DDX51, DDX54, DDX55, DEK, DFFA, DGCR8, DHCR7, DHX16, DHX29, DHX8, DHX9, DIAPH3, DIDO1, DKC1, DLG5, DNAJA1, DNAJB6, DNAJC1, DNAJC5, DNAJC6, DNLZ, DNM2, DNMT1, DNMT3A, DNTTIP2, DOCK7, DONSON, DOT1L, DPF2, DPYSL2, DPYSL3, DSN1, DSP, DST, DTD1, DTNA, DTNB, DYNC1H1, DYNC1LI1, DYNC1LI2, DYRK1B, EAF1, EBAG9, ECT2, EDC3, EDC4, EEF1B2, EEF1D, EEF2, EEPD1, EFR3B, EGFR, EI24, EIF2A, EIF2AK2, EIF2AK3, EIF2B5, EIF3B, EIF3CL, EIF3G, EIF4B, EIF4EBP1, EIF4EBP2, EIF4ENIF1, EIF4G1, EIF4G2, EIF4G3, EIF4H, EIF5B, ELAVL1, ELF1, ELF4, ELL, ELOA, EMD, EML1, EML4, EMSY, ENAH, ENTR1, EP400, EPB41, EPB41L1, EPB41L2, EPB41L3, EPB41L5, EPHA2, EPN1, EPPK1, EPRS1, EPS15, EPS15L1, ERBIN, ERC1, ERCC5, ERCC6L, ERMP1, ESF1, ESYT1, ESYT2, ETV6, EVL, EXOSC5, EZH2, FAAP100, FAM117B, FAM171A1, FAM76B, FANCE, FANCI, FARP1, FASN, FBL, FBRS, FBXL20, FCHO2, FDX1, FGF13, FHL1, FIP1L1, FKBP15, FLII, FLNA, FLNC, FLOT1, FMNL2, FNBP1, FNBP1L, FNBP4, FNDC3B, FOXA1, FOXI3, FOXK1, FOXK2, FOXP4, FRS2, FTH1, FUBP3, FUNDC1, FXR2, FZD6, G3BP1, GAPDH, GAPVD1, GARRE1, GATAD2A, GATAD2B, GBF1, GCFC2, GDI2, GEMIN2, GFPT1, GGA3, GGCX, GIGYF2, GIT1, GLCCI1, GLI3, GLYR1, GMPS, GNAS, GNL1, GNPTAB, GOLGA4, GORASP2, GPALPP1, GPATCH8, GPN1, GPR137C, GPRIN1, GPS1, GPSM1, GRAMD1A, GRIP1, GRIPAP1, GSK3A, GTF2F1, GTF2F2, GTF2I, GTF3C1, GTF3C2, GTF3C3, GTPBP1, GTSE1, H1-10, H1-4, H2AX, H2BC18, H2BC21, H3-3A, H4C1, HABP4, HACD3, HARS2, HAT1, HAUS6, HBS1L, HCFC1, HDAC1, HDAC2, HDAC7, HDGF, HDGFL2, HDLBP, HECTD4, HELZ, HERC1, HIPK2, HIRIP3, HIVEP1, HJURP, HMG20A, HMGA1, HMGA2, HMGCS1, HMGXB4, HNRNPA0, HNRNPA1, HNRNPA2B1, HNRNPA3, HNRNPC, HNRNPD, HNRNPDL, HNRNPH1, HNRNPK, HNRNPL, HNRNPM, HNRNPU, HNRNPUL1, HNRNPUL2, HP1BP3, HPS5, HSF1, HSP90AB1, HSPA1B, HSPA8, HSPB1, HSPD1, HSPH1, HTATSF1, HTT, HUWE1, IBTK, ICE1, ID4, IFI16, IGF2BP1, IGF2BP2, IGF2BP3, IGF2R, IL1RAP, ILF3, ILRUN, INCENP, ING4, ING5, INTS1, INTS12, IQCB1, IQCE, IQSEC1, IRF2BP1, IRF2BP2, IRF2BPL, IRS2, IRS4, ITGA5, ITPR3, ITPRID2, ITSN1, ITSN2, IWS1, JCAD, JMJD1C, JPT1, JUN, JUP, KANK1, KANK2, KAT7, KCTD15, KDM1A, KDM1B, KDM2A, KDM2B, KDM5A, KGD4, KHDRBS1, KHSRP, KIAA0930, KIAA1143, KIAA1191, KIAA1671, KIDINS220, KIF11, KIF13A, KIF1A, KIF1B, KIF1C, KIF21A, KIF23, KIF4A, KLC1, KLC2, KLC3, KLC4, KMT2A, KMT2B, KMT2D, KPNA2, KPNA3, KRI1, KRT17, KRT18, KRT19, KRT8, KTN1, L3MBTL3, LAMTOR1, LARP1, LARP1B, LARP4, LARP4B, LARP7, LASP1, LATS1, LBR, LEMD2, LEMD3, LENG8, LEO1, LIG1, LIG3, LIMA1, LIMCH1, LIN28B, LIN37, LIN52, LIN54, LLGL1, LMNA, LMNB1, LMNB2, LMO7, LPGAT1, LRRC47, LRRFIP2, LRWD1, LSM11, LSM12, LSM14A, LSR, LTV1, LUC7L, LUC7L3, LUZP1, LYAR, LYN, LYSMD2, MACF1, MACROH2A1, MAD2L1BP, MAGED2, MAGI3, MALT1, MAP1B, MAP1S, MAP2, MAP2K2, MAP3K20, MAP3K4, MAP3K5, MAP4, MAP4K4, MAP7, MAP7D1, MAP7D3, MAP9, MAPK6, MAPK8IP3, MAPKAP1, MAPRE2, MAPRE3, MAPT, MARCKS, MARCKSL1, MARF1, MARK2, MARK4, MAST2, MASTL, MATR3, MAVS, MBD1, MBD2, MCM2, MCM3, MCM3AP, MCM6, MCMBP, MCRIP1, MDC1, MDN1, MECP2, MED1, MED12, MED8, MEF2A, MEPCE, METTL14, MFAP1, MGA, MGRN1, MIA2, MICAL3, MICALL1, MID1, MIDEAS, MIOS, MKI67, MLF2, MLLT1, MLLT3, MMP15, MON2, MORC2, MPDZ, MPHOSPH8, MPLKIP, MPRIP, MPZL1, MRE11, MRPL1, MSANTD3, MSH6, MSL3, MTA1, MTBP, MTCL1, MTCL2, MTFR1L, MTMR3, MXRA7, MYBBP1A, MYC, MYCBP2, MYEF2, MYH10, MYH9, MYO18A, MYO9B, MZT2B, N4BP1, NAA10, NANS, NAP1L4, NASP, NBN, NCAM1, NCAPD3, NCAPH2, NCBP1, NCBP3, NCOA2, NCOA5, NCOR1, NCOR2, NDC1, NDUFV3, NECTIN2, NEDD4L, NEFM, NEK3, NELFE, NEMF, NES, NEXN, NF1, NFAT5, NFATC1, NFATC2IP, NFIC, NFIL3, NFRKB, NGDN, NHERF1, NHSL3, NIBAN2, NIPBL, NKAP, NKTR, NKX2-5, NMT1, NOB1, NOC2L, NOL8, NOL9, NOLC1, NOM1, NONO, NOP14, NOP2, NOP56, NOP58, NOPCHAP1, NOTCH2, NPM1, NR3C1, NRDC, NRF1, NSD3, NSFL1C, NSRP1, NSUN2, NTHL1, NUCKS1, NUCLEOLIN, NUF2, NUFIP1, NUFIP2, NUMA1, NUP107, NUP133, NUP153, NUP155, NUP160, NUP188, NUP214, NUP35, NUP50, NUP88, NUP93, NUP98, OCIAD1, OFD1, OGFR, OIP5, OSBP, OSBPL11, OSBPL5, OTUD4, OTUD5, PABIR1, PABIR2, PABPN1, PACSIN3, PAGR1, PAICS, PAK1, PAK2, PAK4, PALLD, PALM, PALM2AKAP2, PARD3, PARD3B, PARN, PARP1, PARVA, PATL1, PAXBP1, PAXX, PBDC1, PBRM1, PCBP1, PCBP2, PCDH7, PCF11, PCM1, PCNP, PCNT, PCYT1A, PDAP1, PDCD4, PDCD5, PDCL, PDE5A, PDHA1, PDIA6, PDPK1, PDS5A, PDS5B, PDZD8, PEA15, PEAK1, PELP1, PGK1, PGM1, PGM2L1, PGM3, PGRMC1, PGRMC2, PHACTR2, PHACTR4, PHC3, PHF10, PHF12, PHF14, PHF2, PHF21A, PHF3, PHF6, PHIP, PHKB, PHLDB1, PHLDB2, PHRF1, PI4K2A, PI4KA, PI4KB, PIAS1, PIEZO1, PIGW, PIK3C2A, PIKFYVE, PIMREG, PIN4, PJA1, PKMYT1, PKN1, PKN2, PKN3, PKP2, PKP4, PLEC, PLEKHA5, PLEKHA7, PLEKHG3, PLPP6, PLXNA2, PML, PMS2, PNISR, PNKP, PNN, PNPLA6, POGZ, POLDIP3, POLR1F, POLR2A, POLR3C, POM121C, POP1, POU2F1, PPA2, PPAN, PPFIA1, PPFIBP1, PPHLN1, PPIG, PPIL4, PPP1R10, PPP1R12A, PPP1R18, PPP1R35, PPP1R3D, PPP1R9B, PPP2R5D, PPP4R3A, PPP6R3, PRCC, PRDM2, PRKAA2, PRKAB1, PRKAB2, PRKACA, PRKAR1A, PRKAR2A, PRKAR2B, PRKCA, PRKCD, PRKCI, PRKRA, PROSER2, PROX1, PRP4K, PRPF3, PRPF38A, PRPF38B, PRPF40A, PRPSAP1, PRPSAP2, PRR12, PRRC2A, PRRC2B, PRRC2C, PSEN1, PSEN2, PSIP1, PSMA3, PSMA5, PSMF1, PSRC1, PTBP1, PTDSS2, PTGES3, PTPN1, PTPN13, PTPRU, PTS, PUM1, PUM2, PURB, PWP1, PWWP2A, PXN, R3HDM4, RAB11FIP1, RAB11FIP5, RAB31, RACGAP1, RAD23B, RAF1, RAI1, RAI14, RALBP1, RALGAPA1, RALGPS2, RALY, RAMAC, RANBP2, RANBP3, RANBP9, RANGAP1, RAVER1, RB1, RBBP5, RBBP6, RBBP8, RBM10, RBM12, RBM12B, RBM14, RBM15, RBM15B, RBM17, RBM20, RBM22, RBM23, RBM25, RBM26, RBM27, RBM33, RBM39, RBM4, RBM5, RBM6, RBM8A, RBMX, RBMX2, RBMXL1, RBMY1C, RCC1, RECQL5, REEP4, RELCH, REPS1, RERE, REST, RETREG2, RETREG3, REV1, REV3L, REXO1, REXO4, RFC1, RFC5, RFFL, RFTN1, RIC8A, RICTOR, RIF1, RIOK1, RMDN3, RNF113A, RNF169, RNF185, RNF20, RNF5, RNPC3, RNPS1, ROBO1, RPL12, RPL14, RPL17, RPL18A, RPL23A, RPL29, RPL4, RPLP0, RPLP1, RPLP2, RPRD1A, RPRD1B, RPRD2, RPS10, RPS2, RPS26, RPS27, RPS3, RPS3A, RPS6KA3, RPS6KA4, RPS6KB1, RPS6KC1, RPS7, RPTOR, RRBP1, RREB1, RRP15, RRP36, RRP7A, RSBN1, RSF1, RSL1D1, RSRC2, RSRP1, RTF1, SACK1B, SACK1H, SAFB, SAFB2, SALL1, SALL3, SAMD1, SAMD4B, SATB1, SATB2, SCAF1, SCAF11, SCAF4, SCARF2, SCFD1, SCML2, SCRIB, SDAD1, SDC2, SDE2, SEC16A, SEC31A, SENP3, SEPTIN2, SEPTIN7, SEPTIN9, SERBP1, SERINC1, SETD1B, SETD2, SETDB1, SF1, SF3A1, SF3B1, SF3B2, SFPQ, SFSWAP, SGO1, SGPL1, SGPP1, SGTA, SHPRH, SHROOM2, SHROOM3, SIN3A, SIN3B, SIPA1L1, SIPA1L2, SIPA1L3, SIRT1, SIRT6, SKIC2, SKP1, SLC16A1, SLC20A2, SLC35B2, SLC35F6, SLC35H1, SLC38A1, SLC39A7, SLC4A1AP, SLC4A7, SLC6A15, SLC9A1, SLIRP, SLTM, SLU7, SLX4, SMARCA1, SMARCA4, SMARCA5, SMARCC1, SMARCC2, SMC1A, SMC3, SMC4, SMN1, SMPD4, SNAP23, SNAPIN, SND1, SNIP1, SNRNP48, SNRNP70, SNTA1, SNTB1, SNTB2, SNW1, SNX15, SOBP, SON, SORBS3, SORT1, SOX3, SOX4, SP2, SPAG1, SPAG9, SPECC1, SPECC1L, SPEN, SPICE1, SPINDOC, SPIRE1, SPTAN1, SPTBN1, SPTBN2, SQSTM1, SRCAP, SREK1, SRP72, SRPK1, SRRM1, SRRM2, SRRT, SRSF1, SRSF10, SRSF11, SRSF12, SRSF2, SRSF3, SRSF4, SRSF5, SRSF6, SRSF7, SRSF8, SRSF9, SSB, SSR1, SSR3, SSRP1, STARD3NL, STAU1, STIM1, STIP1, STK10, STK11IP, STK39, STMN1, STOML2, STRIP1, STRN4, STT3B, STUB1, STX12, STX4, STX7, SUB1, SUDS3, SUGP1, SUMO3, SUPT20H, SUPV3L1, SURF6, SUZ12, SVIL, SYAP1, SYMPK, SYNE1, SYNE2, SYNJ1, SYTL4, TACC3, TADA3, TAF12, TAF3, TAGLN2, TAOK1, TASOR, TASOR2, TATDN2, TBC1D10A, TBC1D10B, TBC1D4, TBC1D5, TBKBP1, TBX2, TBX3, TCEA1, TCEAL5, TCF20, TCOF1, TCP11L1, TERF2, TERF2IP, TFAM, TFAP4, TFEB, TFIP11, TFPT, THOC2, THOC5, THRAP3, THUMPD1, TIAM1, TICRR, TIMELESS, TJP1, TJP2, TLE1, TLE3, TLE4, TLE5, TMEM11, TMEM201, TMEM214, TMEM230, TMEM87A, TMEM94, TMF1, TMPO, TMX1, TNIK, TNIP1, TOM1, TOMM70, TOP1, TOP2A, TOP2B, TOPORS, TOR1AIP1, TOX4, TP53, TP53BP1, TP53BP2, TP53I11, TPD52, TPD52L1, TPD52L2, TPI1, TPPP, TPX2, TRA2A, TRA2B, TRAF7, TRAFD1, TRAM1, TRIM2, TRIM24, TRIM25, TRIM28, TRIM3, TRIM33, TRIP10, TRIP12, TRIP6, TRIR, TRMT1L, TRPS1, TSC2, TSC22D4, TSLIG2, TSSC4, TTC33, TTC7B, TTLL12, TXLNA, U2AF2, U2SURP, UBA1, UBAC1, UBAP2L, UBE2J1, UBL7, UBN1, UBN2, UBR4, UBR5, UBTF, UBXN2B, UFL1, UHRF1, UHRF2, UIMC1, UNC13B, UNK, USF1, USO1, USP10, USP16, USP20, USP24, USP39, USP42, USP7, USP8, UTP14A, UTP18, UTP20, UTP3, VAMP4, VAPB, VASH1, VDAC1, VDAC2, VIM, VIRMA, VPS13A, VRK3, WAC, WAPL, WASHC2C, WBP11, WDR20, WDR26, WDR33, WDR4, WDR43, WDR44, WDR55, WDR59, WDR62, WDR7, WDR75, WDR77, WIZ, WNK1, WRAP53, WRNIP1, WTAP, XRCC1, XRCC6, XRN2, YAF2, YAP1, YBX1, YBX3, YEATS2, YLPM1, YTHDC1, YTHDC2, YWHAE, YWHAZ, ZBED4, ZBTB21, ZBTB34, ZBTB44, ZBTB7A, ZC3H11A, ZC3H13, ZC3H14, ZC3H18, ZC3H4, ZC3H8, ZC3HAV1, ZC3HC1, ZCCHC8, ZDHHC5, ZFC3H1, ZFHX3, ZFHX4, ZFP91, ZFR, ZHX3, ZKSCAN4, ZKSCAN8, ZMYM4, ZMYND11, ZMYND8, ZNF148, ZNF219, ZNF316, ZNF318, ZNF326, ZNF358, ZNF423, ZNF460, ZNF507, ZNF512B, ZNF516, ZNF521, ZNF592, ZNF608, ZNF609, ZNF629, ZNF638, ZNF687, ZNF711, ZNF768, ZNF830, ZNHIT3, ZNHIT6, ZNRF2, ZRANB1, ZRANB2, ZRSR2, ZSCAN18, ZSWIM8, ZYX, ZZZ3
